Gene lists read by software from the paper's tables and supplementary files (Rummagene). Names were converted to human gene symbols, whatever the organism studied; row order is not kept.

Genes (6): CFI, UCK2, DOLK, CALR, DKK1, C4B
Column: main.nxml--Country
Caption: CHUKDKFINLBESEITSKDERO

Paper: PMC10074390
